Paper: PMC8442249
Source: Rummagene, which extracts columns of genes from supplementary tables. Genes are given as human symbols even where the study used another organism, and not in the table's order.

Column: v1.xml-Appendix_F-Gene_name_or_Incyte_clone_ID
Genes (1291): ZMIZ2, NFKBIL1, THBS2, C3AR1, SLIT3, STXBP3, CKMT2, BACH1, SDHD, TNFRSF9, ARPC3, TMPO, DCAF8, ELAVL2, KRT6B, PPP2R2B, TTLL12, SECISBP2, PSMD8, WAS, OSBPL3, COL7A1, NAA15, COX7B, SPG7, CDC42SE2, RNF10, MRPS5, PDGFC, PCGF5, RUNX3, KRT6A, NAP1L4, TARS1, PTBP3, SASH3, KALRN, BAIAP2, BIN1, SMARCB1, RTF1, ITPA, HOXD8, GTF2E1, NDN, MACROH2A1, DAG1, MBD1, RAB11FIP1, RPP21, SACM1L, TBL1X, CDK2AP1, OR51E2, EPX, ZDHHC3, NPAS2, ABCC1, CRTAP, TMED1, ZNF609, DPM2, TMCC1, USP39, ENO2, HLTF, ATP6V1D, BIRC3, ALDH6A1, NCAPH, ILRUN, RPL7A, HNF4A, RACGAP1, TCF12, AJUBA, RABGGTB, ARNT2, GAS1, WDR20, SUV39H1, ACAA1, NDFIP2, CALCRL, SLC20A1, PPP2R2A, DHRS2, NIPSNAP3A, UTP11, ZNRD2, SLC17A3, MAPK1, CSTF3, PRCC, TPBG, SMYD5, BMP4, MGAT2, RBBP6, ZNF267, SEMA4D, RPS21, RAMP2, RNF220, KIFBP, BMP6, OTUD3, TAS2R14, PRTN3, SF3A1, MED22, TRPA1, LAPTM4B, IARS2, AACS, NCAPH2, IL3RA, PER1, DGKH, WWTR1, PSMC4, KDM5C, GCAT, EREG, GJB5, GALNT2, RSL1D1, ASCC3, GPER1, TMEM248, RPL23A, AHCTF1, TRIM22, SGTA, MMP11, PPP1R2, POLR3F, LIMK2, DLG3, SMG7, ACTB, KIF1C, MAZ, RBBP7, NNAT, CD7, SCRG1, NTSR1, IRF1, N4BP1, EGLN1, FCN2, SNRPB, ZNF37A, CCDC22, SLC25A46, SNRPG, RP9, DHRSX, RPP30, PRUNE2, WASHC5, TCN1, ZNF385A, TAF11, PDK1, C19orf47, DNAJA1, RPL19, CSRP1, AP1AR, GSPT2, VPS29, TENT5B, DNAJB2, ATG7, TADA2A, BABAM2, ABHD10, EXO1, TPM3, CEBPG, TNF, CABLES2, PICK1, CYP7B1, COA3, UBR1, EP400, FOXG1, PARK7, METTL4, CHD9, RILP, CPNE1, TSEN2, RAB13, ALDH3B2, ACOT8, TCL1A, MSMO1, FAR2, GTPBP6, ARHGEF18, CCL19, ST8SIA3, ORC2, MRS2, ZNF415, NCS1, ARL6IP4, HS6ST1, XPOT, IRAK1, TTN, NUBP1, SPINT1, GALE, HNRNPM, MBP, STX1A, ACOX2, SORBS2, HAX1, PAXBP1, YRDC, ABCF2, SLC12A2, PUM1, PCYOX1, CLPP, IGSF11, STAT5A, SSRP1, LTBP4, C11orf24, MLLT11, DHODH, TNNC2, ADGRL3, ENTPD2, HNRNPLL, CIAO1, SERTAD2, NEK9, DISP1, FAT3, SUPV3L1, GHRHR, GPKOW, PTPN13, ATP1B2, TSPYL4, CELA3A, CALM2, EIF1B, RPS27, SCAP, MLEC, PA2G4, RNF144A, PDPN, PSMC3, KIF2C, SLC52A2, TARP, CLIC2, SST, TBX19, HSD17B3, PABPC4, USP14, MAPK3, PDE6B, DENND2B, ALDH3B1, SLC26A11, ZNF277, DNAJC7, CHST13, RABGGTA, CFLAR, KPNA4, MEAK7, NUDT2, CLPTM1, KIFAP3, ATP2C1, NR3C1, TRAK2, FAM107A, UBE2D2, NDUFC1, CXCL10, ABR, ASXL1, RPA1, CDC42EP1, BST1, PAPOLA, SHC1, TIMM17A, GAB3, UNC119, ZBTB11, FAM89B, PAXIP1, MN1, EPB41L2, LTB, CYP4F3, POGLUT2, GSS, SHROOM2, RRAGA, DAD1, GNG12, LRP6, FEM1C, SRPRA, DHPS, RBMS2, MTX2, AZU1, POLR2D, UBC, SLC25A5, RNF128, LPCAT3, RBM3, CHD1, PAK4, SUPT6H, FASTK, BLM, PFDN4, MTREX, MMP16, DAZAP2, STK38, RIDA, NIPSNAP1, POLI, RBM15, RCHY1, CALCA, TGS1, SDCBP, IRF8, CEP170, ARHGEF6, NEIL1, SRSF10, VPS26C, ANGEL1, RCN1, MAP3K20, HMGCS2, PRKCD, SNX17, MAD2L1, BAP1, GOSR1, ZNF300, C1QTNF1, MKRN1, CAMK1, RNF216, CDC14A, HELZ, VANGL1, NCAN, MRPS18B, GDF11, UMOD, SLC19A1, TAF9, DNAJC9, NOL4, SCEL, ELAVL1, GABRG2, SPOCK1, MEF2C, MYOZ2, SMC3, RNF5, DCBLD1, NPL, ARID5A, ACLY, PIM1, ITGA5, HESX1, GFPT2, SLC6A7, ECI2, SIRT1, H1-10, HSF2, BLZF1, KCNC4, FLI1, CTSD, PDGFD, PDE4A, CLINT1, GLMN, KIAA0319L, TRAP1, CENPC, KATNB1, WEE1, PLEKHM1, RPSA, CCZ1B, TACC3, ADAT1, CLDN7, MVP, AKT2, RUFY2, GGH, RPL14, VDAC1, LAT, ACOT13, DENND2D, RRM2B, SOCS2, OSBPL11, ABCF1, SUPT20H, ATAD2B, TUBB, DZIP3, EDEM2, ZZEF1, TRIP6, ATAD3C, FAM110B, ASTN2, VCP, PIP4K2A, DNAJB14, CALD1, TANC2, CDK15, ZNFX1, DDX46, ENTPD4, DDB2, FTL, ENTPD1, CACNB1, PGK1, CDS1, BCL6, CHMP2A, TMT1A, CDH3, FADD, FZD7, TTK, SCNN1D, STK24, C5, SRM, RHAG, GAS2L3, SNCA, SCN3B, ZMYM3, YARS1, ENPP4, GPX2, CEP43, NKRF, STX6, ARHGAP20, DUSP6, SP110, RPS15, PES1, SRSF4, ADGRL1, PDE5A, CD5, TNIK, MYEOV, GALNT14, IGF2BP3, UBE2C, ARID4A, MRPS6, CRISPLD2, CRK, NDUFA2, RPS16, ELOB, PPP1CC, SCN4A, CAMK2B, EPS8L1, CREB3L1, SEMA3E, PRKCA, FBXO28, EPAS1, ISG20, E2F4, WDR83OS, ZYX, GNB2, DEPP1, NUP43, TNK2, TOPORS, TNFSF10, ZBTB18, EXOSC10, DNAH17, FLNB, ABCB4, SRD5A2, TRMU, NRG1, GABBR1, CRP, IL10, C7, PTGFR, CYTH3, PRDX2, DOCK2, MFGE8, GSTA3, HMGB1, C2orf42, ACTG2, RAB11A, PUM2, MYBPC2, NPC1, FASTKD4, GALNT1, RTN2, DGAT2, ADRM1, CDIP1, HERC4, RAB3C, SUMO1, TUBGCP2, CLK2, ZNF460, GFAP, PTTG1IP, RPL37A, TAF7, PRMT1, SLC30A9, RFC5, MORC3, GANAB, ALDH1L1, STATH, CITED1, SPOCK2, RHOD, KCTD1, SIPA1L1, ARL5B, TAF1D, SRSF1, LFNG, RAB3IL1, LCK, RIPK1, UNC5A, DPYD, SH3GL1, ABCA3, IP6K2, ANXA1, STAT3, ADAP2, AK3, NSG1, KLHDC7A, HPS5, MGP, PSMD6, G3BP2, ZNF292, IL13RA2, IRX5, NUTF2, LGALS3BP, NEK2, LRRC58, ANKHD1, DEGS1, RRM1, ZNF282, RAD21, SCARB2, SAA1, RBM15B, SDC4, RTL5, CCNH, ECT2, EFEMP2, RO60, ISCU, VSNL1, GSTM2, FGL1, SNRNP200, SMARCA5, SEC61B, WNT11, SLC67A1, NEBL, PFDN5, SMARCA4, TIMM8A, EIF5B, PELP1, SLC35D2, PIGH, GCG, FERMT2, RANBP1, ATP9A, HIF1A, IARS1, GABPA, TSN, PPIB, LETM1, CDC25A, CA10, ICAM3, SORBS3, TICAM1, RAB6A, DDX11, GSE1, YWHAH, LMAN2, TNNI1, TJP2, VENTX, UBA7, NOLC1, IGFBP5, PDHB, TXNDC9, MARK3, DOC2B, PTPRA, FLT3, CTSW, ZNF410, APLP2, PLK1, OAT, UVRAG, REEP1, FAN1, GUCA2A, NME5, DCAF5, ACAT1, TRAPPC1, SMAD1, CDC23, OCA2, PSMC1, OGA, ATP2A3, TSNAX, PPP1R10, PGF, CBLN1, FYTTD1, GEMIN4, HNRNPH1, HADHB, HLA-C, RPS6KA3, MPDZ, SMO, CCSAP, ADGRB2, CCDC57, BMI1, DCK, ALCAM, DUSP8, ECD, MRPS14, GPRASP2, PTPRG, TRIM31, UQCRH, FUBP1, SUFU, PAGR1, CLPS, SEPHS2, IGSF21, H2BC12, CD46, EIF2S3, P3H2, ABHD13, MAST2, GALNT12, CLIP3, TRA2A, SRSF3, PRKCE, RFX5, EIF4E2, TLCD4, MBOAT7, PHF7, PIP, NAALADL1, TUSC3, YPEL4, CENPA, DUSP26, HMGB2, KIF20B, DUT, RAD51, CRNKL1, OCLN, HBZ, TRUB1, TWF2, RASGRP3, FOS, RXRA, KIAA0513, PCDH8, DNAJC1, EHHADH, SLC7A1, SELE, NPC2, LIMD1, DEFA1, EEF1G, ZNF408, GART, FTH1, IREB2, SLC12A5, INPP1, RNF7, HCST, CD48, RHOC, SPRR1A, MAP3K9, PFKP, NREP, SLC30A4, HDAC1, CCNL2, EPHA2, PPFIA1, HMMR, SMC2, ZNF177, CLIP1, ESS2, EIF4A1, IL11RA, KLHDC4, HNRNPK, ZNF511, C1S, HDLBP, CLCA1, IFI44, CELA2A, CDK9, SELL, CPZ, CORO1A, MARCKSL1, TMED9, RAB31, SCO1, SESN2, ATP5PO, SPATS2, PPP2R5E, BAG4, TADA3, ACP6, MPO, RNF114, HIPK1, MYO1A, ITGA9, ANO3, GRK6, KLHL2, ATP6V0E1, MBD4, AP1G2, NDUFB7, TYMS, SPATA2L, CD47, LILRB3, NR1H2, PRPF40A, SERPINA1, PCDH11Y, BDH1, RBPMS2, VLDLR, F5, LRPAP1, REXO1, ZNF45, FRAT2, CSPG5, FAM219B, CRHR1, CELSR3, ALG12, MYH11, FERRY3, ECH1, GZMA, ETFB, HHEX, GGCT, DKK3, MTR, RNF139, LAD1, CCNA2, ESYT2, HBG2, ASCC1, ADAM9, MTF1, CAP2, GSTA4, POLR2B, RGS1, VPS13D, DRAM2, CYP51A1, NEDD4, MIDN, CIB1, LRRK2, MORN4, LAIR1, DNTT, HERPUD1, RHOBTB2, RENBP, IER3, FES, JARID2, PRKACB, RPS29, FOXN3, ANK3, TPSAB1, ARHGEF7, CUL3, SNU13, RBBP8, TAP2, KPNB1, LDLRAD4, TBX15, FOXJ2, ADAM15, RERE, GABRG3, VAV3, IGF1R, PSMB4, EXOSC4, KLK8, LRRTM2, MTFP1, LSM5, ELF4, SF1, LMOD3, ARHGDIA, IMPACT, AQP9, SERPINB5, MAL, TRA2B, WDR37, TBCB, PLXNA2, ACIN1, PPP2R1B, RAPGEF5, ARID2, SRP19, CBS, SLC38A4, CEBPZ, PEX3, IMPDH2, ATP1B3, C8B, LIG1, TNFAIP3, EMC7, PBLD, BTG3, HEMGN, SDC2, INTS10, CAPZA1, BOP1, PNMA1, TAPBP, DOK1, GMFG, ZNF331, COX5A, SSR4, NUDT22, IFRD2, HES1, CMYA5, RPA3, MATR3, GTF3A, SPACA9, KNTC1, RPL38, IFT43, RDX, SREBF2, DTYMK, EIF2S1, SOCS1, PPP1R7, PCCB, U2AF1, CHST12, SLC25A17, PRPF3, SNRPB2, SPAG7, NUP210, COL2A1, C8A, FABP1, GMPPB, HOXA4, RGS2, ZBTB5, DPF2, NFATC4, FOXA3, MED6, LRPPRC, THOC1, RPA2, RGS7, MTRES1, PITPNA, RPL7, ADAM10, RBMX, POLD1, RRAGB, SNRPA, PKD1, RASA4, EMC2, KDELR2, LRRFIP1, ATP5F1C, ETV6, SLC17A9, SPR, HEXA, EIF2B2, DBF4, CFDP1, C1orf174, ALS2CL, LCP2, MRPL44, ASL, KLF1, LMF2, TXNL1, TMEM119, RASGRF2, ZNF629, PTPRM, CHCHD10, ACOT2, CSNK1A1, ING1, CSRNP2, FXN, PAG1, AHCY, MTF2, FKBP9, IFNGR2, SERPINB9, CD44, UGT8, GFRA1, PRKAR1A, ATIC, CASQ2, CDC45, NARS1, HMGN4, GATA1, AKR7A2, PDZD8, YY1, CUL2, RNASET2, ADCY2, CCSER2, PCBP1, HDAC7, WDR18, TADA1, TNFSF11, CTR9, CUL5, NDUFB3, SPG11, EFNA1, SETBP1, AFF1, PTPRD, TM9SF1, SFT2D1, SMPD2, PCDHGC3, PSME3, LARP1, ARPP21, KIF22, ITGAE, CLCC1, APOA1, PTOV1, ATP9B, ZNHIT1, PSMB7, ST3GAL5, TULP4, HMG20A, KCNJ15, PPP1CB, NFKBIZ, ARFIP1, RNF182, ZNF473, SPHK1, GLCCI1, RIT1, TMED10, CTNNAL1, GM2A, DNM2, UBE2S, UPF1, FUS, SMAD2, RAPGEF3, DUSP3, NTF4, THBS4, CREBBP, CXCL1, LIPC, UBE3C, GZMK, TPO, GNAS, TMEM185B, MAP2K3, RPP38, HSP90AB1, C1orf21, MAN1A2, PPP3R1, SERPINF2, SLC16A1, PIK3CG, FBF1, AHSG, LAPTM5, CSNK2A2, TOP3B, USP31, SLC66A3, TGM3, ERCC5, PRKAR1B, FGR, PPP2R5D, UNG, UBD, SRF, EPRS1, NUP85, CYTIP, CHAF1B, ECHS1, SMAD3, BUD23, SLC27A2, SMARCE1, DNPEP, GNAQ, IL32, SSBP1, PREP, PPP2CA, WSB2, VNN1, PDCD1, CCT2, PEX14, PLD1, ANKRD28, TSEN34, VEGFB, SFRP4, ENSA, ERI3, PPP3CB, ATP4B, ADNP2, SCN1B, NADK2, MYL11, RETSAT, ARHGEF39, PTH, TIAL1, CACUL1, ICAM2, STARD3, RNF185, RAMP1, PEA15, UBQLN2, MDH1, GPBP1L1, SYT17, FUBP3, PRR3, CDH4, IDH3B, CAPRIN1, SLC9A1, MPG, CDK11B, CCK, SON, LRRC59, ZNF106, CYLD, MGMT, LCP1, VPS4B, SLC24A1, PTPN18, NFASC, MOB1A, RASAL1, UBAC1, LTA4H, PPP2R2C, EIF3B, ARSL, CD2, KRTAP4-7, TRIAP1, ZNF22, ADA, DCTN1, LGI4, RAB28, GINM1, IER2, ANP32B, TNIP1, ABL1, ADK, MGAT1, TOX, RTL8A, TRIM33, DUSP2, SHCBP1, OTUD4, RNF103, NOMO1, MLLT1, ULK2, BCKDHB, IMP4, MDFI, PSMB3, GFI1, MPZL2, CFAP276, C1D, EDC4, BTNL9, NPY2R, GUCA2B, ECM1, HDGF, IL6ST, AIF1L, BLOC1S1, RAC2, DMTF1, TAP1, GSG1, CHD1L, PRSS12, CD38, LSAMP, SAT1, ZNF33A, EEF1E1, PLPP5, CDK3, ARF3, SF3B2, SPRR1B, COX8A, BRAF, SELENOI, TIMELESS, TEX261, TCTN1, H3-3B, CALB1, ST6GAL1, PPP2R5C, CEACAM5, PIP5K1A, DPP9, ITPKB, SMARCC1, SYNM, COPRS, SMIM12, ESRRA, ZBTB20, ILK, HARS1, SUSD5, N4BP2L1, AHR, PURA, CACNG3, ALOX5, ANKRD12, NDUFS6, FUZ

Column: v1.xml-Appendix_G-Gene_name_or_Incyte_clone_ID
Genes (1350): NBPF1, COL14A1, PIN1, SNAPC5, HCN3, DHX9, HPCAL1, CRYAB, ACAT1, CTSD, PGM1, DDO, PLEKHF2, HLF, SLC26A8, ATG7, SLC34A1, TRAPPC1, GRIK2, MRPL30, PPM1G, LCMT2, TESK2, RNF185, CASP1, LDHA, GRIP2, ANKRD36B, NSMAF, STX8, RIF1, NUP85, DLL1, STXBP1, BMS1, SCN1B, POLE2, CLSTN1, FUBP3, NDRG1, LBP, DDX55, POLD3, CCDC93, FLYWCH1, G6PD, IFT25, PSME4, CREG1, DGKD, RANBP9, UBE2L3, PRMT5, BCAS2, STIL, NOD1, FRZB, SNN, SLC12A7, EIF4G3, MST1R, DNASE1L1, TCF21, AIMP1, RTCB, MORN4, RCVRN, TRANK1, ACOT13, RAD52, POLM, PDE6D, ACTA2, CFP, SCN9A, RORC, MAP2K5, HNRNPC, SYNPO, CELF1, MRPL54, KRT6A, YLPM1, MIA, RBPMS, IFITM3, TMEM119, METAP2, PDIA5, SLC35E3, FOXN2, SMIM12, NFE2L3, SLC6A13, ERG, HLA-DRB1, PAX8, SQLE, CLIP2, NME1, PRRG2, TERF1, MKRN1, CCND3, FBXO32, TNNI3K, MRPL44, CLBA1, EXOSC7, ZDHHC8, NIP7, TRA, DLL4, SPAG6, NDUFA10, NDUFB7, ASL, RSPO4, MAST2, RDH10, N4BP1, ANKRD28, TMEM51, PIP4K2A, SSB, CD164, BET1L, ZNHIT1, MMP1, CD79B, CXCL1, OXSM, RGR, TNFRSF8, ZMIZ2, MMP13, NUTF2, CRYZ, TAS2R14, SLC18A1, ZCCHC14, KHDRBS3, MALL, RNF144A, RALGAPA2, DHRS3, PI4KB, FBXO8, CLPP, KMO, PEG10, KCNJ5, PPAT, PCYT1B, PIM2, RBMY1A1, ACAA1, BDH1, SYT17, MSR1, FAP, APC, F8A1, CLPS, POFUT1, ATP8B1, HAUS2, SNX21, POLR2H, IER3, MFAP5, BSCL2, POLR3C, CYTH1, DNAH1, ARPP21, KCNH2, BPHL, TAF4B, BATF2, GPR137, CARS1, CCDC62, TMEM245, PNN, GANAB, DTNA, ZNF707, PAG1, TLR1, CYP51A1, RAB11FIP1, NAPA, FGFR2, GABBR1, MYL2, LY6D, SENP5, TBC1D22A, RPP21, CASP3, H3-3A, LDB2, ALYREF, DEXI, CD5L, APOM, FAM20B, MVD, AAR2, WDR81, CTR9, DNAJA1, PKP2, INTS10, ZSWIM8, ESYT2, REG1A, LCT, MLH3, SMN1, TSC22D3, SLC12A3, ADGRL2, COG8, NFU1, CCNA1, EPS8, TTC32, COPS3, BIRC3, CLEC2B, SF3B2, RTCA, CACNA2D1, TRERF1, TRIM28, NSF, TEKT2, TASOR, S100A5, RIT2, IGFBP5, OSGIN1, OAS2, SLC41A1, HAL, CNOT2, PDGFRA, TG, ZNF202, METTL1, S100A9, SULF1, TBC1D22B, SRSF8, TWF1, FZD5, ITGA2, GFRA2, H2AZ1, FMOD, ILF3, COL9A3, SLC14A2, FEM1C, IDH3A, SNRPD2, BCS1L, CD24, RNFT2, RASA1, SLC7A2, CUL3, IL11, RPS29, ADORA2B, SGIP1, KLHL28, IREB2, BMP8B, CDC16, ZNF512, GALNT14, EIF3B, SMARCA5, CTNNA1, KCNQ2, CHRNA3, MOBP, KBTBD11, PPID, GRIA3, AKAP9, ORC6, ZNF22, PPP1R1A, PCDH8, SLC38A4, CALM2, THAP8, THNSL1, PRKAR2B, TUBA4A, MOB1B, UHRF1, PAGR1, MAGEA4, MSX1, VIP, PPP2R5A, HARS1, NECAB3, GRIK5, RAE1, TBL1X, LARP1, PSMC3, ATP1A2, KCNN4, PHEX, ZNF804A, E2F2, PPP3CA, RBM3, UPF1, MAFG, NCOR1, NFIC, S100A2, DCTN6, EXTL1, RPIA, NT5E, PHF7, STATH, ARID5A, DHX38, RALGPS1, ZNF44, CRIP1, PAXIP1, MAGOH, CCL17, PCCB, GLB1, TNFRSF10B, SLC16A5, SEMA6A, EXOC5, TBC1D16, CTRB1, MPG, HIF3A, CIAO1, VAC14, ILRUN, CALR, IL10RA, SLC25A46, SAA1, MED14, VEGFA, GLIPR1, SUMO3, DLG1, MEP1B, ESYT1, BMPER, LAD1, TLR3, CCDC57, TTC1, DDX18, HS6ST1, AZU1, GPR65, EPAS1, PTCD2, SLC6A4, SIRT4, DDX3X, TCF7L2, HMGCS1, GNB3, PAPOLA, ME1, CACNB1, TTLL12, PAK1, SPATS2, NELFE, ALOX15B, DOK2, AP1G1, UBE2A, PZP, CDC42SE2, CALB1, S100B, POP7, CACYBP, POLR2F, TGIF2, CELA2B, SLC17A5, FAM131A, BRAF, CEP192, CBLN1, CNOT12, JAK3, SLC10A1, CSNK1D, RNPS1, LY6H, BIRC2, TTLL4, PAK2, DNPEP, VAMP5, FPR1, PSMD1, APOD, HSPA4, DDB2, GOLGA8A, WAS, TRIAP1, NOLC1, TATDN2, SLC35B3, ERCC1, INPP5B, PTPDC1, GNPDA1, SMAD2, CACNA2D4, TTC5, EPRS1, ZNF24, NR1I2, SNCG, EIF4E3, BRPF3, RUNX3, LMF2, RNMT, CPNE3, PSMC5, RHOBTB2, RNASE2, MAML1, RFXANK, GABRP, ITPR2, ACHE, ALG11, GCAT, BMPR1B, PFKFB3, PKM, NPM3, CAMK2B, EPM2AIP1, HEXIM1, H1-10, BCHE, PRPS1, BET1, TGM4, PDCD4, RHOF, ASPA, EIF4EBP1, DPP8, AKAP13, PTMS, FGB, ABCB10, CDC42EP2, IGSF6, RAMP2, FKBP11, E2F6, YAE1, EIF3I, GGCT, SLC39A6, MED6, SUN2, CHIT1, NEO1, ITPR1, TUSC3, CCKBR, SMARCC1, ADH1A, NHSL1, DVL1, APBB1, CLDN1, BCL7B, CDS2, SUGP1, COIL, PSMB10, FCHO1, SNX19, FAM217B, MICAL2, AURKB, GALC, DDX46, FCGR3B, CDH2, RIPK1, CEBPA, CDIPT, NME5, SMAD3, NELL2, RAD23B, POSTN, SNRPD3, PLPP5, SLIT1, UBE2W, PNMA1, KANK1, FES, TMEM101, TTLL5, PDCD6, RND2, UAP1, REPS2, OR51E2, SURF2, NDUFB2, ADA, NUP62, PON2, CHN2, SUPT5H, ICMT, PTH1R, BBS2, CNOT6, MBP, PLXDC1, LAG3, MFGE8, PGK1, MAPK3, NXPH1, CNTN2, IQSEC1, AZIN1, MAOA, LGALS3BP, SOX5, PPM1D, IFIT5, PIWIL1, DPYSL4, CCNL2, POLI, ITM2A, FHIP2B, LRRC17, TSEN54, PHOX2B, MAPK9, CDIP1, NBN, TRAFD1, SNRPE, TNNC2, ARHGDIA, COCH, ABT1, PRAC1, NECAB2, MPZL2, MEP1A, GFPT1, ATG16L2, ZDHHC3, NRXN1, GFAP, DTL, FLT3, LRPAP1, IVNS1ABP, NDUFA5, ANXA3, DDIT3, IL10, DDHD2, SGPP1, ATP6V0E2, NUDCD2, ABCA3, KDM5D, CKMT2, MAP6D1, CACNB2, CCN4, EIF2AK1, PNPLA4, SRCAP, PCF11, WDR26, PRSS3, MS4A6A, SLC6A6, TOB1, INO80E, ATP6V1C1, PKN2, KIF1B, ZNF135, PRR3, HCST, ACTL6A, ZBTB18, TARS1, MCM7, ZNF335, SLC16A1, ARHGEF5, PDK4, RTL5, SLCO3A1, CASP7, SPART, PLP2, GFI1, ECI2, MT1M, JAKMIP1, SASH3, DAB2, APMAP, MEOX1, UBE2G1, GREB1, EFNA1, PYCR2, FGL1, ASPHD1, ADSL, SIVA1, FMO1, CASP5, MRPL3, RHBDL1, TMEM115, RABGGTB, TLK2, SLC12A2, SAFB2, PCBP2, EIF2B2, TBC1D9, RABEPK, SHCBP1, ANKRD46, C9orf85, ASXL1, DCBLD1, MTSS1, PDHB, RGP1, NTS, SASH1, BCAT2, LSM8, BDNF, UBR5, ILK, LAPTM4B, AGL, CCK, PABPN1, TNFSF13, PRP4K, SLC6A7, CXCL12, CNTNAP1, ACVR2B, ITGBL1, PRKACA, LRPPRC, CIB1, RBM15B, DHX34, CDKN1A, AKR1C4, NTF4, CASQ2, COMMD10, CAMLG, RNASE3, PRMT3, NISCH, AAMP, MAP3K13, RREB1, MAP3K14, EHMT2, ZBTB34, AXL, IGF2, SF3B3, ARL3, ASCC1, WRNIP1, DKK1, SPHK1, KIR2DL4, ELK1, SCTR, BCLAF1, SOCS2, SUCO, CEP120, GARRE1, CHRNA2, ASGR1, BIN1, HAGH, AKR1C2, DNASE1, RAB3C, GRK6, RFX5, CRAMP1, SHC2, RELN, EWSR1, STARD4, TRABD, TMX3, TYRP1, WAC, TLN2, GALE, PEX14, CDC40, GJA1, CNN1, GRIK1, PSMD6, CAMK1, DNAJC11, DAPP1, CTNND1, HSD17B10, DOK5, SRF, NTRK3, USH1C, PCDH11Y, VPS29, LIG3, TSEN34, NOXA1, NIPA2, SYN2, PTPRCAP, RASSF2, FNIP1, PRKAA2, MAL, UBE2S, PPCS, ABCC3, ETF1, RPA2, NECAP2, FBXO45, CDC14A, GSG1, LY75, ERLIN2, CSNK2A2, RAB29, VEGFB, YEATS4, HDAC9, UROD, S100PBP, SDHB, SRSF11, ZNF432, SLC15A2, GIPC1, ANO1, MS4A4A, GABRB3, TMEM151B, GRM4, SMARCB1, NFATC1, APOA2, ADAP2, ATP5F1D, RUFY2, UCK2, SRM, KIF2A, CCDC80, SEMA3A, PPP1R12B, C8B, TMED10, CDC7, CEP95, HMGN3, IRF5, TRMU, BCL6, HIP1, CHAC2, GABPA, ENPP1, TM9SF4, COMMD1, RAB3GAP1, IL7R, STRN3, ELAVL4, IMPA2, GSDME, HNRNPAB, ENTREP3, HSF1, MEOX2, LRRC51, GPR160, MARCO, LIF, TARP, RHEB, P2RX5, PIP5K1B, CCZ1, DDX23, PUM2, TDP2, HDGF, CGGBP1, DHX36, SLURP1, ATP6V1G1, TNFRSF17, RPL9, CD48, CAP2, EDIL3, SON, SLC9A1, SELL, EPHA4, SPAG7, ANAPC10, FECH, B3GALNT1, UQCRB, STK39, KLHL2, CCNB3, ARRB1, ARSJ, NSDHL, TTC21B, KLF5, EPHX1, CRADD, MCM2, BTG2, GTF2F2, DSC2, KDELR2, STUM, GRIN2C, ACVR1B, UBA3, ANXA1, HSF4, MYL6B, HOXD1, CMYA5, OSBPL3, GABRA6, AMD1, GNG11, NTRK2, MAP2K3, RFC5, TPM3, HMGA2, UGT2B7, ADNP2, LARP7, UGT2B17, RNASEH1, FER, SLC27A3, BRCA1, MIDN, SCGB2A1, BST1, PLD1, DHRS12, PILRA, ADI1, RAB11A, FAM20A, RAMP1, TFDP1, CYBB, H2AC8, GSK3A, PHTF2, ZBTB35, METTL25B, CORO2B, SGCB, ATP5PB, HAUS7, FGF13, HIF1A, PTCD3, BYSL, PTPN11, SERPINA3, UGP2, PIP4P2, PDPN, L1CAM, SLC1A1, MTTP, MAP4, HPCAL4, WIPF1, SCGB3A2, GLRB, TRMT1, TNFAIP3, H1-2, MYO9A, MMP23B, PLAAT3, RNASE4, GFER, CRISPLD2, RBM14, MCM3, LGALS3, RANBP1, DTNBP1, ATCAY, FRAT2, SLC39A4, CD14, SDF2, TM2D1, ALDH6A1, IGBP1, DUSP11, DBNDD1, TYK2, JADE3, MTOR, TAB2, MYO5A, XRCC5, NUP43, MRPL13, GOT1, SEC14L1, C11orf71, SUCLA2, IRF8, KCNIP4, WNK1, MAPKAPK5, PSMD5, MRPS18B, PALM, CES1, DCTD, PRKAR1B, GUCY1B1, CD72, UBTF, SYK, FLRT1, MFNG, CDH22, CXCL6, IL1R1, LYAR, CNPY3, ACTG1, CACNG1, CYFIP1, DIAPH2, SAA4, PABPC1L, CD86, PLXND1, HNRNPH1, ZC3H10, TSPY1, EMG1, PRPF6, WDTC1, PLIN2, ABLIM3, ALMS1, USP9Y, TTC28, SNAP25, LMAN1, EVL, DBNDD2, SPINT1, NELFB, SRSF1, SCAMP1, GET3, CCDC92, RASGRP1, SUSD6, SLC1A5, KLHL9, PLEKHM2, KRT83, ENC1, ATP2C2, CYS1, MTX3, ISLR, SRGAP3, CPT1B, HSPA14, CNKSR1, PCDH7, RRP8, GRIN2A, RPL12, ZNF511, SRSF3, PASK, SHROOM3, RBM25, NCK1, UBXN10, LEPR, JAKMIP2, PAWR, MAP3K10, FERRY3, NUDT22, DAZL, CDK20, OLFM4, HES1, NEDD8, PDIA4, ZPBP, SLC9A9, SCRG1, HBD, TTYH1, UCP2, ANKRD1, CDKN2D, CEP170B, SLC39A14, MYCBP, VAMP3, PIEZO1, DHX40, U2SURP, ASAP1, NAALADL1, PLXNC1, SBSPON, CDK5R1, HUS1, C4BPB, UPP1, ELAVL3, HNRNPF, POLR3G, SRSF4, PDLIM2, SNUPN, CSF2RB, COX4I1, POLA1, ATRNL1, PCSK7, GSTA2, COBL, BRD10, SP100, KRTAP4-7, PIK3CB, SF3A1, WDR59, TLK1, TCF7, RUSF1, CHPT1, GOLGA1, MAP2, MTFP1, IL13RA2, SMYD5, CAMK2N1, XAF1, SCNN1G, NDUFS6, DUSP8, CHERP, PRKRIP1, PIK3CD, ZBTB39, ELF2, SCARF1, CEP63, PITX2, DNAJC8, PTTG1, SCNN1A, N4BP2, CNR2, ERBB3, CCNY, YARS1, SEC61B, SMPD2, PSMA6, PRKAR2A, MRPL19, HNRNPM, PUF60, IFIT3, NHLH1, MTA2, QTGAL, CCNE1, RBFOX2, ADAM2, PSMA5, NOS3, PHF20, CDK9, SPRR3, CYTIP, UPK1B, GFUS, SNX13, MAPRE2, DAD1, CR2, ALDH16A1, PMM2, TMEM234, CLCN5, PRSS1, BANF1, MTR, FOSL2, GPD1, CCSER2, PISD, SLC17A3, CLCN1, ATP6V1D, PDX1, EXO1, DCN, CD37, AKAP4, DHRSX, NOL4, PRDX1, HSPA5, ARL6IP4, RUVBL1, GCNT2, SLC29A1, TNXB, AP3S1, GAB1, NFATC3, LSP1, PTOV1, DNA2, SEMA5A, RNF13, HYAL1, KRT18, LYPLA2, ZNF415, STIP1, IK, CDYL, CDC34, SPAG9, ILF2, PTPN14, LMNA, ZNF184, HSD17B2, LMOD1, PIP, ISCA1, METTL13, EPHB3, NID1, MIPEP, KCND1, MFAP4, MORN2, YWHAH, RPS6KA3, TGFBR1, GP2, ELAC1, COX15, AGPS, RABIF, AHCTF1, PITPNB, MYBPH, LTBP4, POU2F1, CD40LG, OSGIN2, HMGB1, SLC22A2, HOXB6, NGFR, PPY, ELF4, TFAM, HNRNPU, SLC18A2, ITIH2, MAPK12, CBR1, VDAC1, TBC1D31, GCK, UTP14A, SCAF4, CCL18, PCOLCE, G3BP2, FAM13C, CPA2, ACADL, IGF2R, ZNF226, DNTTIP2, SGTA, EXOC3, DERL1, DNAJA2, MRPS27, SLC25A5, SERPINA5, BDH2, NRP2, POMGNT1, TNIK, NARS1, ZNF23, ANKRD12, LIFR, FCGRT, CDH11, PFAS, FAXC, PMEPA1, RAB14, BSG, CPNE6, HNF4A, CEACAM5, MIA2, FAT3, SLC22A1, STX6, IFI44, PSMB6, LACTB2, VAV1, VPS72, OGA, VIRMA, HSPA9, QPCT, PPIG, MAN1A2, CSNK2A3, MUC1, ADRM1, ABCC5, ST6GALNAC6, PPP1CA, GSTT1, ABCB6, PEX11A, IQGAP2, UPK3A, MAN2A2, ZNF300, GRB7, EIF5, LRR1, NDUFB10, HAX1, COX7A2L, RPL31, ECH1, TRIM66, NEURL1, ARIH2, RERE, MYD88, TRPC4AP, ACD, H1-3, MEGF6, KNG1, MMP2, GPRASP2, ZNF200, CDC27, B3GAT1, NUP93

Column: v1.xml-Table_1-Gene
Genes (16): GLRX, NLE1, PRCC, ARMCX5, DNAJC8, ELF1, NDUFS5, AMD1, NAMPT, KPNA2, GRSF1, DGUOK, TMCO1, CTH, CCNG2, TNFAIP3
